Source: Rummagene, which extracts columns of genes from supplementary tables. Genes are given as human symbols even where the study used another organism, and not in the table's order.

Genes (5): DNMT1, DNMT3A, MMP2, MMP9, MTHFR
Column: f1000research-14-189089.nxml-Table_2-Variables

Paper: PMC12521897
